Source: Rummagene, which extracts columns of genes from supplementary tables. Genes are given as human symbols even where the study used another organism, and not in the table's order.

Genes (133): ABCC2 ACSL6 ACSM2A ACTA1 ADCY10 AGBL1 AGTR2 ALK ALKAL2 AMER3 ARL14EPL ASB5 ATP1B4 BCAN BRD2 BRDT C10orf71 CERS3 CHAT CHL1 CHRNA9 CHRNG CLGN CLVS1 CNTN2 CPB2 CRHR2 CSMD3 DDX25 DLGAP3 DNER DPP10 DUSP26 EDN3 ETNPPL EYS FABP7 FGA FGB FGG FOXI1 FRMPD1 GABRG2 GABRG3 GARIN1B GCM1 GJC3 GLIPR1L2 GPR179 HAL HIF3A HLA-DOA HMGA1 HORMAD2 IGSF21 INSL4 KCNV1 KCTD8 KISS1 KLB KRT16 KY L1TD1 LBP LCT LRRTM3 MAP3K15 MAPK4 MEIOC MOGAT1 MTMR7 MUC17 MUC19 MYBPC1 MYL2 NEUROD1 NKAIN3 NOS1 NRAP PAQR9 PAX3 PDZK1 PMP2 PPP1R1A PPP1R3A PRKAG3 PRRT4 PSG6 PSMA8 RARRES1 RNF182 S100A1 SCN11A SCN3A SGK2 SLC12A3 SLC16A14 SLC16A4 SLC16A8 SLC17A8 SLC30A2 SLC38A3 SLC5A7 SLC6A15 SLC6A19 SNX31 SOAT2 SPINK13 SPX SRL SSTR1 STXBP5L SV2B SV2C TAGLN3 TBR1 TFPI2 TG TLR10 TMEM213 TRHDE TRIM63 TRIML2 UGT3A1 UNC13C UNC45B UPB1 USP6 UTS2 VSIG2 WDR88 WNT8B XIRP2
Column: jitc-14-10-s002.xlsx-Table_S1-Unnamed_4

Genes (21): ARHGAP4 CARD14 CDK14 CFAP251 ELOVL4 FANCA GORASP2 H2AC25 HOOK2 IL1RAPL2 IRX4 KCNIP2 LPGAT1 LRRC27 LTBP4 PAK1IP1 PFN2 RYR2 SEMA5B TNFSF11 XBP1
Column: jitc-14-10-s002.xlsx-Table_S4-Unnamed_8

Genes (198): ACTL6B ADAMTS16 AFF2 AGBL4 ALX1 AMER1 ANKRD53 ARHGAP22 ARMCX4 ASPG ATXN7L1 AVPR1A BIN2 BRINP1 BST1 C17orf67 CA10 CACNG8 CADM3 CASR CCNA1 CD40 CDH23 CDK18 CHDH CHRNA4 CLMB CMTM2 CMYA5 COL26A1 CPXM2 CRACR2A CRACR2B CYTL1 CYYR1 DMC1 DPP10 DRD1 DUOXA1 ECT2L EDN3 EIF4E3 ELMO1 ELOVL2 EOMES EPHX3 EPSTI1 ERG ERN2 FAM135B FASTK FERMT3 FES FGF12 FIGNL2 FLRT2 FNDC1 FOLH1 FOXD1 GABRE GFRA1 GRAMD1B GRWD1 GSTM1 H1-5 H2BC10 H3C3 HBQ1 HCCS HCN4 HHEX HHIP HOATZ HORMAD2 HOXA1 HOXC11 HPN HSPB9 HTR1B ID4 IFFO1 IGBP1 IGF2 IGLON5 IHO1 IKZF1 IL36R INA ISL1 ITGA4 JADE3 KBTBD12 KCNA1 KCNK12 KCNMB3 KIRREL3 KRT7 LRATD1 LRRC4 LTF MAP10 MARCHF1 MARCHF11 MEDAG MEGF10 MELTF METTL24 MMP23B MSC MTCL1 MYL9 NEFM NELL1 NFIX NPTX2 NPY1R NR5A2 NUDT10 NXPH2 OLIG3 P2RX6 P3H4 PCDH10 PCDH8 PCSK1 PDE1C PDE4B PDZRN3 PEAR1 PGAP4 PGGHG PITX2 PLXNA4 POU3F3 PREX2 PROK2 PRPS2 PTGDR PTP4A3 QPCT RAI2 RBPMS2 RLIM RSPO1 RTKN S1PR3 SCML1 SDK2 SDR42E1 SEPTIN6 SGIP1 SHF SLC12A5 SLC17A9 SLC22A3 SLC26A4 SLC4A10 SLC6A11 SLC6A2 SLFN13 SLIT2 SLITRK4 SMIM43 SMO SMOC2 SNCA SNTG2 SORCS3 SOX18 SPAG6 SPHKAP ST6GAL2 ST8SIA6 SULT4A1 TAMALIN TIGD7 TIPE3 TLX3 TMEM132C TMEM200A TNFRSF10C TP53INP1 TSPYL5 TTC34 VMA21 WIF1 WNK2 ZEB2 ZIK1 ZNF135 ZNF273 ZNF334 ZNF354C ZNF582 ZNF667 ZNF671 ZNF677 ZNF695
Column: jitc-14-10-s002.xlsx-Table_S6-Unnamed_1

Paper: PMC13723906
